Paper: PMC7462607
Source: Rummagene, which extracts columns of genes from supplementary tables. Genes are given as human symbols even where the study used another organism, and not in the table's order.

Column: elife-59994-fig2-data2.xlsx-Filtered_WES_results-ANN_0_GENE
Caption: an allele frequency of ~30% in HQ461R versus 0% in HQ461S (Figure 2C and **Figure 2—source data 2**)  Exome-sequencing of HQ461S versus HQ461R HCT-116 (source data for Figure 2C)
Genes (193): ABCG1, ACMSD, ADAMTS19, ADCY6, ADGRG5, ADGRL3, ADPGK, ADRA1A, ANKRD30B, ANXA6, APOBEC3B, ARHGEF15, BARHL2, BICD2, BMP5, BRD4, CACNA1C, CACNA1G, CAVIN1, CCDC171, CCDC77, CD40, CDCP1, CDH26, CDK12, CELA3A, CELSR2, CEP164, CEP295NL, CEP350, CFAP46, CLUH, COLGALT2, CPNE7, CPSF1, CPSF6, CSNK1A1L, CSPP1, CUL9, CXCL12, CYCS, DAGLA, DDB1, DDX47, DGKZ, DIP2C, DNAH2, DOCK7, DTX1, EDRF1, EIF5B, ERAP1, EVI5, FER1L6, FLAD1, FMNL1, GABRB2, GANAB, GBP5, GNAS, GPR6, GPSM2, GRIN1, GRK2, HECTD2, HMCN1, HMGB2, HOPX, HOXA3, HSD17B13, HSPA8, IGFN1, IL6ST, IRAG2, ITGA2B, ITGB4, KCNK2, KCP, KCTD3, KDELR2, KDR, KHSRP, KRT15, LCTL, LGI3, LIMK1, LRRC4B, LRTM3, LTBP4, LYPLA2, MERTK, MICAL1, MROH8, MTF2, MTOR, MYC, MYH4, MYH6, MYO1E, N4BP1, NCOR1, NDUFV1, NKX6-3, NME9, NOL10, NOTCH2, NUMA1, OASL, OBSL1, OR1M1, OR4S2, OR51B4, OR6C75, OR8H3, PANX2, PAXBP1, PCDHB2, PCLO, PHF20, PKN1, PLEKHG4, PMPCB, PNPLA7, POT1, PPFIA1, PRF1, PRKACA, PROX1, PTPN3, PTPRD, R3HCC1L, RAB27B, RABGAP1, RAD23A, RAG1, RAPGEF4, RFX4, RGS16, RGS9BP, RIOX1, RNF13, RNF20, RPL31, RRM1, SCRT1, SELENOM, SEMA4B, SEPHS1, SH2D3A, SLC16A10, SLC35F4, SLC4A7, SLC51A, SLC52A3, SLC5A10, SLC6A14, SLC6A20, SNX33, SOX6, SOX9, SPCS1, SRMS, STIL, SULT1E1, SYTL2, TAF1L, TANC1, TARBP1, TAS1R2, TET1, TEX14, THOC5, THSD7A, TKTL2, TLE3, TMEM233, TMPO, TMPRSS7, TOX2, TRIL, TRIM13, TRRAP, TUBAL3, TXNRD2, TYRP1, UCN3, ZBTB47, ZCCHC2, ZFHX4, ZNF322, ZNF337, ZNF766, ZSCAN20
